Gene lists read by software from the paper's tables and supplementary files (Rummagene). Names were converted to human gene symbols, whatever the organism studied; row order is not kept.

Genes (43): BAX, IFNG, DDX20, DNMT1, MAPK3, PDCD4, RRBP1, JAK2, SCPEP1, PRDM1, CDKN1C, MTOR, PAK3, CD19, SYNE1, TIMM8A, TWIST1, IFNA1, AGO1, RUNX1, SIRT1, PSAT1, APC, KLF4, MYCN, SLC27A4, CREB1, STMN1, BRCA1, CTNNB1, CHAMP1, ROS1, CDK6, HMOX1, TP63, LIN28A, MCL1, IL1B, NFKB1, CKAP4, GEMIN4, HMGA1, BCL2L11
Column: IJE2015-439370.pdf-3-Gene

Genes (6): COX8A, DROSHA, TP53, AGO2, CCND1, DICER1
Column: IJE2015-439370.pdf-5-Unnamed_0

Genes (7): CCND1, DICER1, DROSHA, COX8A, TP53, AGO2, SOX2
Column: IJE2015-439370.pdf-7-Gene; IJE2015-439370.pdf-8-Gene; IJE2015-439370.pdf-9-Gene

Genes (9): DROSHA, RHOD, OCA2, AGO2, TP53, CCND1, DICER1, SOX2, COX8A
Column: IJE2015-439370.pdf-10-Unnamed_0

Paper: PMC4326218
